Source: Rummagene, which extracts columns of genes from supplementary tables. Genes are given as human symbols even where the study used another organism, and not in the table's order.

Genes (318): CDC5L FOXK1 TSC22D2 FOXN2 CREBRF MTA1 ZNF76 NCOA1 ZFX ARID1B ZFP36L1 STAT3 MLXIP ZNF274 KLF10 ZNF182 PIAS1 ETS1 BCL11B TFDP1 IRF8 MITF RFX7 STAT1 SMAD9 SMAD4 JUNB PHTF1 TERF1 CC2D1A NFKB1 MESP1 KMT2C NFE2L1 ZNF48 MGA SETDB2 CARHSP1 SP2 FOSB SMAD3 CREB1 RBCK1 RFX1 NR4A2 ZBTB44 HIF1A RUNX3 LYAR YY1 KLF7 HMGXB3 ZXDC USF2 TSHZ1 ZNF146 ARID4B SSRP1 THAP12 ZNF18 CLOCK BAZ2A RORA NFYC USF1 HMG20B AEBP2 MAX SMAD7 ZNFX1 ZNF821 TFB1M BATF IRF1 ZNF148 ZHX2 ZBTB38 PHB1 SMARCC2 GLMP DNAJC1 TAX1BP1 AFF4 MTA3 SMARCC1 ELK3 MXI1 POU2F1 LRRFIP1 TOX RARA KLF2 MEF2A ZNF281 SETDB1 MIER3 JUN NFATC1 ADNP AHCTF1 KLF3 NR4A1 HBP1 ZNF24 ZKSCAN4 ZNF710 ZBTB7A HMGB2 PRDM4 ZFP91 PLEK IRF2 RBPJ CEBPZ LCORL PLAGL2 NFIA MBD2 CREBZF MYC GATA3 PIAS2 JAZF1 SREBF2 FOXP1 BBX TFCP2 CNBP CAMTA2 ZNF277 TTF1 MAFK ATF4 GTF3A E2F5 ZBED4 LEF1 NFRKB STAT4 LITAF L3MBTL3 ZSCAN26 ZNF771 PBRM1 NR3C1 SMARCAL1 ZBTB7B BACH1 ARID2 STAT6 ZNF652 PRDM2 THRA LYL1 ARID4A MEIS3 BCL6 ARID5B CENPX IRF3 POU2F2 ZBTB11 NCOR2 ZNF664 ID3 JARID2 AFF1 MEF2D FOXK2 AKNA GABPA PAXBP1 EOMES ZEB1 GPBP1L1 ZNF654 CUX1 SFPQ SP1 THAP3 ZNF777 ZNF831 SP4 YEATS4 ZNF32 PURB SON TCF25 ZFP64 ARNT ZNF775 IKZF3 ZNF143 JUND EGR1 ATF2 FOXO3 KLF12 HIVEP1 CSDE1 FOXP4 TULP4 ZNF212 ZNF292 TOX4 NFATC2 NFATC3 ZBTB26 BHLHE40 ZNF362 SMAD2 HMG20A ZNF609 MYNN REST CTCF ZGPAT PKNOX1 TGIF1 DBP ZBTB35 ATF1 NR2C2 MAF VEZF1 RERE TRERF1 UBTF BMAL1 MAF1 DNAJC2 CBFB TBX21 LRRFIP2 NR1H2 HMBOX1 ZNF511 ZNF827 FOS FOSL2 SMARCE1 ID2 ZNF22 RUNX2 DMTF1 NCOR1 SUB1 NRF1 UBP1 NR6A1 PRDM1 ZNF706 NFYB ELF1 GPBP1 FOXO1 HIVEP2 ZNF407 CREBL2 REL MXD4 TCF7 HOPX MIER1 HMGA1 CREM GABPB2 ZNF207 RXRB TCF19 SMAD5 MLX ETV6 TP53 THAP7 MYSM1 ETV3 MEF2C PURA TET2 GATAD2B FLI1 RFX3 ZNF574 ZEB2 AHR FOXN3 HES6 GMEB2 MTF1 MAFG IKZF2 ATF6 TMF1 KLF6 ZBTB20 NSD2 MECP2 GABPB1 MBD3 NFE2L2 ZNF398 ZBTB1 AFF3 ZNF800 TERF2 IKZF1 ZHX3 BCLAF1 ZBTB18 ESRRA CREB3 ZNF326 MLLT10 ZNF518A ARID3B ZBTB4 MIDEAS
Column: CTM2-12-e689-s016.xlsx-7d_Hamster-Hamster_T_cells_linkList_0_01
Caption: Supporting Information  Click here for additional data file

Genes (24): PRDM1 ZNF706 SUB1 LYAR DNAJC1 YBX1 FOS XBP1 TSHZ2 SSRP1 HMGA1 CAMTA1 MIS18BP1 ID2 HOPX YEATS4 PLEK ZBTB38 HMGB2 PHB1 HMGB1 JUN BATF POU2F2
Column: CTM2-12-e689-s016.xlsx-7e_Human-Human_T_cells_linkList_0_01
Caption: Supporting Information  Click here for additional data file

Genes (636): SNRPD1 NDUFB10 UQCR10 PRDX5 REXO2 HINT2 REEP5 SERBP1 MRPL34 PTMA COX5B COMMD3 RPAP2 USP1 PSMA4 CCDC167 SLBP CKLF HSPA9 SNRPD3 KGD4 HSP90B1 EIF5A GZMH IFNG ATP1B3 ZCRB1 JUN RABAC1 DDT GSTO1 SRSF9 HLA-DPB1 MRPL11 EPHX2 SSR3 TCP1 MRPS7 P4HB NPC2 BUB3 ABRACL ACP1 CCT2 YWHAE TPM4 SPCS1 RPA3 MGST3 SSRP1 POLR2L MT-CO3 TRAM1 DBI PSME2 CALR CCS MT-ND5 SAE1 NDUFS3 MRPL51 C1D CHCHD2 TUBB KLRD1 SDHD MPG HSPA5 KIF22 PRDX1 MRPL16 MTDH PPP4C LYST NDUFA9 MT-ATP8 TSHZ2 PSMA5 SNX5 PSMB7 HLA-DPA1 ERLEC1 FKBP3 LRPAP1 SRI LIMS1 ACAA2 DUSP2 VIM GZMK IL2RB PFKP GBP1 VBP1 NDUFS6 NDUFA8 TUBA1C FKBP1A ISG15 SNRPF PRMT1 HNRNPA2B1 PSMB6 SNX3 ADI1 TUFM PFN1 PDIA3 MCM7 TAGLN2 SEC11C TMSB10 ZNF706 CDC123 TPRKB NDUFA2 MRPL52 SNRPB2 TMED10 CALM2 LGALS1 ARF4 RPS2 DNAJC1 C1QBP LMO4 FTL ARL6IP1 UCHL5 SLIRP UBB TRADD ISG20 ARFGAP3 PPM1G MRPS12 LMAN2 SRGN CFL1 SERP1 ERN1 RGS1 RPS19BP1 PSMG2 SSR1 CHCHD10 GSPT1 PSMC3 COA3 CCT6A PRELID1 UQCRFS1 SSNA1 SDHB YEATS4 EIF4A3 NME1 MMADHC PSMD4 CD82 HSPA8 UBL5 MRPL21 COMT PEBP1 EIF2S2 NASP TMED5 PNP PDHA1 RAN FDX1 ACTB TMEM59 STIP1 NDUFB6 NDUFV2 NCF1 GOLGB1 EMC4 SPCS3 PRDM1 NDUFA11 SLC25A3 CSTB SAT1 NDUFC2 MRPS26 TMEM258 CLIC1 ATP6V0B TMEM14C ANAPC11 TXNDC17 CCL5 MDH2 ARPC5 ANXA2 FBXL15 MT-ND4L GZMA PSMA7 LGALS3 HERPUD1 COX6A1 LSM4 S100A4 GALNT1 SSBP1 ABT1 VDAC1 NUDT5 ISCU MT-ND4 PDCD5 MRPL48 FKBP11 MIF CD74 RAB8A CD27 NDUFC1 CCT5 AURKAIP1 VDAC2 SURF4 TNFSF10 TXNL4A CYCS MYDGF XRCC6 AK2 PKM PGAM1 TAP1 BSG GADD45A DYNLL1 LSM2 PSMB3 HSPD1 UQCRQ ROMO1 SNRPE OST4 TOP1 UFM1 XCL2 HOPX IFI6 NDUFS7 CTSC RAC2 YBX1 SMC1A AP1S2 LMNA RER1 EMC7 RPLP0 C12orf75 NDUFB4 ILF2 FOS PPIB AIF1 DERL2 RANBP1 BANF1 GZMB RPL22L1 COPZ1 HMGB1 ETFA ZNHIT3 GPR183 AP2S1 TRAPPC4 PARK7 SDF2L1 MRPS11 ARPC5L SSR2 NDUFAB1 TRAPPC3 MRPL24 TXN2 DOK2 HINT1 RPL36AL GAPDH UQCRH HLA-DRB1 SIVA1 ERP29 TWF2 PSMD7 SYNGR2 STOML2 ZBP1 SLC25A6 TMSB4X CD8B ZFAND6 ID2 LDHB GADD45GIP1 TXNDC12 NUCB2 COPE MT2A DNAJC3 LBR PIM2 ATP6AP1 ITGAE GPX1 PARP1 VPS29 NDUFA1 FUNDC2 SNRPB TMX1 POLE4 CACYBP ATP6V0E1 TMED2 PTGES3 TXN COPS3 TIMP1 RNASEH2C COX5A SLAMF7 CAMTA1 RHOB KIF20B TNFAIP3 PDIA6 ATIC PDK1 UBE2G1 PUF60 BCCIP PCMT1 CDC26 IPO5 MFF PLIN2 POLR2H MRPS34 ODC1 ANXA5 NCOA3 TPI1 MT-CO2 PGK1 GSTP1 DNAJC9 ANP32E UCP2 TTN MRPS18C MT-ATP6 GNG5 PDCL3 CD8A NDUFAF4 PPP1R7 PSMC4 SMC4 RPS27L S1PR5 LAMTOR1 MT-ND1 VDAC3 IFT25 COX8A HDLBP CD320 YWHAQ PSMB8 LMAN1 TRMT112 SERPINB1 COX6B1 LYAR ERP44 APOBEC3G BATF PSMA2 AQP3 DNAJC15 TUBB4B DECR1 UBE2S HSPE1 ENO1 IDH2 B4GALT3 VCP COXFA4 DAD1 CEP290 RNASEH1 CYBA DNPH1 CMC2 PDIA4 COX7A2 SERF2 PSMD1 SS18L2 EDF1 NDUFA12 ANKRD26 PSMC2 SRP54 GTF3C6 HMGA1 NDUFS5 GHITM CANX SEC61B TNFRSF1B SSR4 AKR1A1 BOLA3 LCP1 SNRPD2 ANXA1 ITGA4 KLRF1 MLEC ARPC1B CYC1 EDEM2 MDH1 IFITM3 PRDX2 XBP1 IER3IP1 SNRPC HDGF DDX39A SDF4 ADRM1 EXOSC8 MRPL57 RGS2 PHB1 MRPL18 CARD19 PYCARD SEC61A1 TMEM208 ERH S100A10 MGAT1 NDUFB8 MRPL20 RPL15 RPN1 MRPS6 PHPT1 SEC13 NUDT21 COX17 TOPBP1 RPN2 PCNA SF3B5 PRF1 ECHS1 POU2F2 SRP9 SESN3 DERL1 MT-ND2 CDK2AP2 GLRX HMGB2 ZBTB38 KDELR2 JAML SPCS2 HNRNPC DNAJB9 COX7B CORO1A PSMD8 SNF8 UBE2J1 SRP72 IMPDH2 XRCC5 S100A11 LAGE3 EIF3I PPA1 CCND2 TMED9 MRPS15 RPLP1 MANF UQCRC2 NAA38 AKR7A2 VOPP1 AHSA1 SOD2 PSMG3 RRBP1 DPH7 CCL4 ALOX5AP PSMB4 HSD17B10 CLTA ARF1 PA2G4 OSTC PSMD2 TUBA1B TUBA4A MT-ND3 ALDOA SUB1 PBDC1 POMP OAZ1 STX10 EMC6 NDUFA6 SNRPG SND1 CLINT1 NOP10 MT-CO1 RBX1 TM9SF2 ATP6V0D1 STMN1 TOMM22 TIMM13 WDR83OS FCGR3A SNU13 RNF7 RTN3 HLA-DRB5 CCPG1 CCT8 PSMB2 TMPO SRPRA MEI1 SPON2 POLR2E CCT3 DUT MYL6 SEC11A LSM5 LSP1 HLA-DQB1 LRRN3 NPM1 TALDO1 TIGIT NDUFAF3 PSAP ECH1 SLC25A5 RGL4 NDUFB3 MIS18BP1 MRPS16 COX6C EIF3M NHP2 NAA50 TMBIM6 COTL1 NUS1 DNAJB11 DDOST CRIP1 KLRB1 PSMB1 SPINT2 LDHA MCTS1 TMEM179B POP5 HM13 ITGB1 FTH1 LSM3 SF3B6 SEC61G FKBP2 MT-CYB PPIA TMEM147 FDPS PSMA3 UBE2N CTSS PLEK ANP32A PMAIP1 SMARCB1 ETHE1 FGFBP2 NKG7 ARPC2 CCT7 TYROBP MPC1 HMGN3 UBE2L3 SLC3A2 S100A6 HLA-DRA EIF6 GOPC ATP6V1F HMGN2 GNLY CBX5 GLRX5 ATRAID PRDX6 ACTG1 HNRNPAB
Column: CTM2-12-e689-s016.xlsx-7e_Human-Unnamed_1
Caption: Supporting Information  Click here for additional data file

Genes (227): E2F4 CBFB LRRFIP2 TCF12 ZNF326 ID2 ZNF518B LEF1 ARID2 ZNF335 NKRF ZNF236 IRF1 ELF1 ZNF143 ZNF384 CREBRF LCOR TRPS1 FOXN2 TAX1BP1 ZNF75D FOS XPA ADNP ZNF581 RUNX1 SUB1 ZNF318 ZBTB14 HMGXB4 RLF IKZF5 ZKSCAN1 ARID4A MIS18BP1 ZNFX1 AKNA CCDC88A BAZ2B NME2 ZEB1 LRRFIP1 UBTF ZFP36L2 ZBTB43 CARHSP1 ZNF506 SP3 ZNF24 DNAJC1 TCF3 CENPX NSD2 TMF1 SFPQ TSC22D4 TSC22D3 PIAS1 ZFP30 HIF1A ZNF267 FOXJ3 MYC NR3C1 FOXP1 SMARCC2 RREB1 STAT6 ZBTB40 VEZF1 ZNF101 CSDE1 STAT5A ZNF207 NR1D2 HMGB2 TET2 MIER1 HSF1 LYAR BHLHE40 IRF2 SREBF2 AEBP2 E4F1 NFRKB ZNF430 CEBPZ SON BACH2 GON4L ELF4 ZNF146 ZNF7 TCF25 SATB1 ZNF92 PBX2 ZNF609 ARID5B STAT1 ZNF512 ZNF217 SP110 YY1 TSHZ1 IRF3 JARID2 TFCP2 HIVEP1 REL DNAJC2 MAX MGA PBRM1 RORA BCLAF1 ZNF292 ZBTB1 GTF3A ZNF148 ZBTB38 KMT2C BAZ2A L3MBTL3 ATF2 ZNF644 NFATC3 ZNF263 HIVEP2 AFF1 UBP1 ETV3 RBPJ SMARCE1 ZBED5 PRDM2 ZNF281 SLC2A4RG NCOR1 GPBP1 MLLT10 CREB1 MBD2 NFX1 ARID4B MLX THYN1 MAF1 TFAM ELK4 ZNF160 IKZF3 KLF6 TADA2B REST THAP11 KLF13 ZNF395 AFF4 ATF1 ZNF350 IKZF1 TTF1 SSRP1 ZNF22 ZNF706 ZHX1 ETS1 RUNX3 ZNF445 MBD1 SP100 ZNF394 USF2 CDC5L GATAD2B ZNF407 SALL2 RERE IRF9 ZEB2 GTF2I MIDEAS DMTF1 ARID1B ZNF518A RELA MYSM1 NR1H2 NCOA1 BMAL1 NFKB1 ZNF800 MEF2A MBD3 ZFP36L1 HOPX STAT3 CNBP FLI1 ZNF770 ZNF431 TOX4 AHCTF1 ELF2 TCF7 ZBTB35 PURA NR4A2 NFE2L1 TRERF1 ZNF107 FOXO3 KLF3 BBX ZNF280D SMARCC1 NFAT5 CTCF DDIT3 NCOR2 PRDM1 FOXO1 ZBTB11 ARID1A
Column: CTM2-12-e689-s016.xlsx-7f_Monkey-Monkey_T_cells_linkList_0_01
Caption: Supporting Information  Click here for additional data file

Genes (119): ID3 IRF2 RBCK1 GON4L SUB1 TCF25 ARID4A USF2 ZBTB7A GPBP1 ATF4 TSC22D1 MTA3 PBRM1 ARID4B TSC22D3 LYAR TAX1BP1 GLMP TP53 MYSM1 MAZ HMG20B TFDP2 NR1H2 GATAD2B SP140 TSC22D4 RUNX3 ZNF292 GTF3A AKNA FOXO1 FLI1 GTF2I SMAD7 KLF13 UBTF PURB HMGB1 ZNF207 ZNF672 MLLT10 ZFP36L2 MAF1 ZFP91 SON YY1 JUND GPBP1L1 TCF7 MTA2 E2F4 IKZF2 HBP1 YBX1 ZNF644 ID2 ZFP36L1 IRF7 MBD3 THAP3 STAT4 ELF1 MBD2 DNAJC1 LEF1 TOX PHB1 CDC5L IKZF1 MXD4 LRRFIP1 NCOR1 HMGB2 ZNF706 KLF7 PURA BCLAF1 STAT1 YEATS4 JUNB SMARCE1 HES6 CENPX BCL11B KMT2C ELF2 FOXN3 CBFB ZNF622 TCF12 KLF2 ETS1 FOXP1 SFPQ SP110 ARID1A CSDE1 STAT3 SATB1 CARHSP1 YBX3 KLF6 ZBTB20 DNAJC2 THAP7 NFATC3 KLF3 FOXO3 GATA3 MAX CTCF IRF3 MIER1 E2F2 SSRP1 CNBP IRF1
Column: CTM2-12-e689-s016.xlsx-7g_Mouse-Mouse_T_cells_linkList_0_01
Caption: Supporting Information  Click here for additional data file

Genes (2283): SDCBP AKR1A1 S100A13 RHEB DNAJA2 CYB5R4 METTL27 RHOH RAB18 NR1H2 CS UBA52 NT5C HECTD1 AKIRIN1 CRLF3 CD47 BUD31 IMPDH2 RPS26 NDUFA9 JMJD1C ITGA6 PDCD6 SRSF7 CREBBP MBNL2 WDR83OS CELF1 IER2 LSM14A SELENOK KRIT1 ATRAID PKP3 FAM241A UCHL3 PSMD14 CDK4 DCAF7 SDHC BUB3 JUND ACP1 RHOG BTG2 SH3BGRL3 TUSC2 ERGIC3 PGLS PDCD5 RPS25 MRFAP1 EIF2S1 LAGE3 C11orf58 SBDS MTA2 SUMO1 BCLAF1 PSMD6 KMT2A GCLM RPL26 ACO2 TRAPPC4 TAP1 PSMD4 MRPL52 KCNAB2 MSN DCTN3 ITSN2 FAM133B PIK3R1 C16orf54 USF2 TMEM59 NANS DERL1 ANAPC5 IRF2 MPC1 KMT2C GIMAP6 RRP7A APOBEC3H EIF3E CCDC124 CDC34 SNRNP70 ATRX DNAJB11 SMIM29 RPL13 IDH3A BLTP1 SNRPD2 STK24 SBNO1 GON4L MCMBP PRELID1 GADD45GIP1 RAB10 PAK1IP1 PTGES3 C5orf34 VIM NKTR RPL11 LARP7 JAKMIP1 TTC5 UQCRB UQCC5 ATP5F1D DRAP1 MRPL46 HSPD1 SF3B4 PRDX3 MYSM1 CYC1 PSTK PCBP2 EMC3 WDR89 AKAP8 MAPK1 SMDT1 METTL26 TP53 IRAG2 SARAF WDR26 IGBP1 RPS13 CD9 RBFA ATP5F1A SH3GLB1 RPS3A WASHC3 CHCHD1 COMMD3 KBTBD11 COA3 RPLP0 SLC38A1 SMIM20 EIF2B2 DNAJC1 UBAP2L PPP2R1A ADRM1 RBM38 UBE2M SLTM CD3E FAM111A MSI2 ARL6IP4 TPM1 RPS24 TRAM1 ATP1B1 C1QBP GALNT6 TSC22D1 ALKBH1 ITGA4 HAGH HIPK1 ACTR3 IKBKB SLC38A2 MIER1 PIN4 CDV3 FOXN3 LFNG GRAP2 PHF14 ADH5 SNRNP27 TES PGAM1 FXYD5 TOMM20 RPL35 TRMT112 KLRD1 MAF1 NHERF1 PCBD2 CLEC1B TSC22D3 PFDN4 RPA2 CCM2 GYPA STK17B BRK1 PGLYRP1 EFR3A KLF3 DNAJC8 DRG1 ANP32A TSC22D4 PFN1 TWF2 PIGT TCP1 POLR2H LIMD2 NDUFB3 CFL1 TAPBP RPL29 RPS29 SRGN NDUFB6 RAB7A CDC26 TBCB SSNA1 TNKS2 CDK9 CD28 RBM4B MANF ELOVL1 SRP9 ACBD6 GSK3B UBE2S USE1 RDX RBCK1 PPIB SMS UBC TOMM70 SMIM7 NSUN2 RNASEH2C PRR13 EXOSC4 UBE2L3 WAPL EMC10 CHD7 PTPRA ANXA2 CCT2 MRPL30 PSMA3 NIPBL LEF1 LSM5 ARL4C HIBADH ITGB7 PRMT1 RTCB NDUFA1 HNRNPDL UBL5 UBE2D2 NCK1 SENP6 THY1 VDAC2 RASSF2 COPS6 COXFA4 HELZ ECH1 YWHAH MRPL24 ODC1 GLRX2 CRIP1 RGCC RPL13A KLF7 CDK5RAP3 MLLT3 ISG20 CTBP1 GMFB RUNX3 C19orf53 VPS29 NDUFS5 EAPP H3-5 MVB12A AGPAT5 KLK8 FAU TM9SF3 RBM39 MED8 TMEM167A TMBIM6 NDUFS8 ZCCHC7 BABAM1 DPH3 IKZF1 TCOF1 PSMC2 MRPL17 TSLIG1 RAB35 RPL28 PDS5A ABHD17A RPL7A SATB1 FUNDC2 SSR1 HCLS1 RNF115 ANP32E PINK1 GTPBP4 MRPL9 CRLF2 ELOC NDUFA3 ZBTB20 SAFB2 PSMB8 DOCK2 IL4R NDUFV3 EIF3L DGKA BORCS8 DDX21 ARHGEF1 USP34 COX6B2 TMED3 CRIPT POLR2I BAZ1A PAG1 VASP ARHGAP30 GNGT2 HSP90B1 HYPK IGF2BP3 PAQR9 CCNG1 MIF RNF187 ACTB ERP44 PELI1 PUM2 STK4 SEC62 SYS1 CAPNS1 CARHSP1 PFDN2 PCNP GNB2 ALDOA PTP4A3 CST3 UTP3 CDC42 SNRPE BSCL2 UQCR11 VCP CAST GRAMD2B NHP2 YY1 EEF1B2 KLHL6 GPBP1L1 C8orf33 ARID4B IL2RB CTSD CLU CD37 IK TAF1D RAB8A CCAR1 NSMCE4A SNW1 CIRSR TMEM123 HMGN1 RFC2 TUBB4B MYDGF SIN3B PSMD12 RRBP1 PSMF1 EEF1E1 COX6C FAM78A STK38 SAP18 EIF3D CDK2AP2 ARHGEF18 PARK7 TOX NCBP2AS2 CCND3 MRPL58 ITM2C GLE1 RPL39 ZYX MTCH2 HIGD1A TSN PRDX6 OGT CCDC174 MAN1A2 PAXX MITD1 CHD4 FGFR1OP2 SP110 PCBP1 ATP5F1C SNRPC GFER EPSTI1 CD7 PDIA3 RNF7 SRRM1 CCT8 SUPT4H1 EIF4A2 MORF4L1 RPS3 BCL11B WNK1 CYBA RPS4X NDUFB9 EIF4H UBE2V2 MPC2 STX16 WBP1 LUC7L2 EIF2S2 DDX18 IFI35 FIP1L1 PSMB1 AP2S1 CD53 MLEC HSP90AA1 HNRNPA1 DCUN1D5 PSMB4 RPS16 NUDCD3 MRPS23 MPHOSPH8 AKAP13 SRPK1 RGS19 COX6A1 LMAN2 EXOSC8 PDCD6IP DNAJB6 PPM1H PLCXD2 STX5 ALOX5AP SELENOS CCNI SNRPF FBL SERINC3 RPLP2 TAF10 NDUFV2 CSNK2A1 RPL4 LSM4 PITPNC1 METTL9 TXNDC9 HM13 UQCR10 EXOSC3 CD27 NSG2 SMPDL3A RPS20 AGO2 FKBP3 TXNL1 TECR CAT CD164 COMMD6 SNRPA DAD1 ISG15 MT-CO3 GNB1 MT-ND4 NDUFB8 GPBP1 CBR1 TNRC6A GIMAP8 MRPL20 C3orf38 RPL31 MSRB1 PRPF40A C12orf57 PET100 CELF2 FUS ARHGAP45 PNPLA2 TIA1 TPM3 MT-ND2 AKAP9 GPX4 TMEM14C NSMCE1 MED4 BLMH RCHY1 COX14 GABARAPL2 PNKD PNN SARS1 SNCA PSMA4 PPA1 GRB2 TMEM165 RPL35A UTP11 ACIN1 IFI27 SNX5 MED10 CD82 LSM3 COPS9 IFT20 UBE2N BTF3 URI1 TXK RPL15 COX4I1 ZFP36L2 PAPOLA SPTSSA SPN CYFIP2 PHF20L1 SMC4 VTI1B RTF2 SCP2 GSKIP PPP2R5A PHB1 C1D CUTA WDR12 SIRT7 EEF2 ALG5 CD36 TIMM17A GABARAP CALM3 HES6 TRIM10 DCTN6 TCP11L2 ZNF644 ZRANB2 RUVBL1 PF4 LGALS9 MTPN SEC11C SETSIP SUGT1 AKNA BTG1 RPL24 ESYT2 HSP90AB1 SLC1A5 IRF2BPL RPS27 LSM6 BRI3 DTD1 SPAG7 PSMB7 MAX SLC44A2 RSL1D1 COPA ARHGAP9 ACLY TEX264 PHKG2 PSMB10 DBNL SMARCE1 CCDC12 ANAPC11 ARRB2 CST7 SLC25A11 FOXO1 AIDA PSMB6 TMEM256 MRPL21 PREX1 TLN1 CTSW NPM3 TIMM8B EIF4A3 ALDH1A1 FBXO7 WDR1 ISCU TOMM5 UFC1 NOP10 ADGRE5 LARP4B ASS1 RIOK3 RBBP6 RBM7 PPP1R9B PSME1 TMEM11 ATP2B1 NOC2L RNF11 SQSTM1 RFK SSBP3 ATP5ME YTHDC1 SDHD HNRNPR MRPS5 GLG1 SLC25A51 PDLIM2 RPL23 MACF1 NFKBIB FBXO9 ZBP1 BPTF DNAJC5 LTB DENR PABPC1 CDKN2D PKN1 NUDT5 CYB5A POLD4 MAP1LC3B IL6R TIMM17B C18orf32 ATP5MF ACTG1 WBP4 IPCEF1 E2F2 ATP5F1B KGD4 SMU1 FBXO3 SRRM2 DUSP11 STUB1 TIGD2 BRD7 HEBP1 NKG7 MRPL12 ERH SNRPD3 NSMCE2 TTC14 PSMD9 EIF3C ATP1A1 PHIP HP1BP3 TAF7 HSCB NDUFB7 FRMD8 EVA1B AUH KIAA0232 PLGRKT ARPC1B CYLD ITK IRF1 RPL6 TXN PAICS VDAC1 MIMS2 TXNL4A DCTN4 LSM7 SERF2 DCPS RPL22 CISD3 CAB39 ENTREP3 MAT2B EIF4EBP2 SUB1 CIRBP HNRNPK DDX46 PPP1CA IZUMO1R ELOF1 UBA1 FYN RBBP4 PBDC1 RSAD2 RPL41 NDUFAF8 EED TNIK PRKCQ EIF3K SRI ZAP70 MTDH PLEKHJ1 UBE2J2 DYNC1I2 KIF2A LAPTM4A HNRNPA3 TCF7 TMEM160 RSL24D1 DOK2 SMIM30 KDM5A SNRNP25 GNG5 SSR2 OGFR SNRPA1 PYCARD TRAF1 TRA2A SNRPB2 CSK MRPL34 EIF3I PARL UHRF2 MRPL23 FECH PSMG4 INPP1 UBALD1 AAMP EFHD2 S1PR1 SH2D3C YBX1 RPL10 APH1A COX17 IZUMO4 UBE3A ZBTB7A MRPS34 ZMAT2 HADHB IDH3B DNAJC2 MYO1F ENO1 DIAPH3 MYH9 STRADB LAMP1 COX7C PTPN22 DTX3L FLNA U2SURP IFT25 SUN2 LSP1 RPS7 SPECC1 EIF3M OSBPL9 PAFAH1B1 SNX2 TAF15 ESYT1 IL21R FAM53B SHISA5 VAPA EIF3B ITGB1 CCL5 TRIM27 ZC3HAV1 WTAP GLMP ARHGEF6 DDX3Y STX4 UTRN HTATIP2 TDRP MPP1 FOXO3 SAMHD1 UGCG S100A11 RPN1 FOXP1 ITGB2 ASAP1 SF3B6 FRYL QNG1 GOLGA7 MRPS7 MDM4 CHCHD3 COPB2 YWHAE ATF4 GTF3A RBMS1 HCFC1R1 BOLA2 EIF6 PDCL3 RNF138 TSNAX IRF2BP2 SYNJ2BP COX5A TSPAN32 TUBA1A SURF1 EIF5 PDHA1 SMAP2 ZMAT5 IDH3G HYCC1 HDAC2 MAGOH GPCPD1 TOMM34 HBP1 RFLNB FSAF1 PSMB9 EEF1A1 DUSP2 UBB WBP2 CALM2 SVBP MRPL32 NUDT14 DHX36 SKAP1 RIPOR2 DNAJC9 UBL7 MAPRE1 CNN2 HSPA8 SVIL C6orf62 DPY30 BAG1 IMP3 RSU1 GDA CSNK2B RPL36AL TCF12 TOP1 LYAR CBL ARL2BP SLC4A1 SNRNP48 COTL1 UQCRH RPL30 CHURC1 NOB1 YWHAB MBNL1 CSNK1A1 YPEL5 KIF5B VPS37B NAPA RSF1 ATP6V1E1 TAP2 CARD19 N4BP2L2 MRPL33 CLIC1 VAMP8 CACYBP NLK NUCKS1 GADD45A TCEA1 BRD4 TECPR1 RPS28 ITGA2B GAR1 ATP5MC3 STRAP TUBB BCAP31 R3HDM4 EIF1 UQCC3 PRP4K MED21 CDC5L PPP2R5C ADD1 PIM1 PTPN1 IMMP1L PSMD2 CASP8 JTB SNRPB SNRPD1 SNX20 MLLT10 TRIR PRKCSH CCR9 RPL37 TOR1AIP1 MCRS1 IMP4 MAK16 SMOX POP5 WIPF1 RAB24 PAK2 ATIC TMSB4Y LBH C12orf43 BRMS1 HSBP1 RPL34 HNRNPF ISCA1 PHB2 ZPR1 DYNLRB1 SEC61B SPCS2 MRPL48 TMED10 MOB1A RBM8A HNRNPM VOPP1 RPS14 EIF3A ITM2A HSPA5 TRIP12 MRPL19 USP3 FCF1 RPS9 IER3IP1 MCL1 EIF4G1 SELL NADK2 DEGS1 TMED2 PPP2CA PAM16 PTTG1 TYROBP THEMIS MT-CYB ZC3H13 RER1 EXOSC5 MCRIP1 BLVRB RPL37A NUBP1 TOP2B RAB11B RPS2 PIK3IP1 SH3KBP1 NFATC3 MAP4K4 CLPTM1L LRRFIP1 ATOX1 HSD17B10 ATP5IF1 MPV17L2 NAP1L4 NUDT16L1 RAB2A WASF2 ARL5C ARF1 CBFB RPS8 EIF4B SNRPG PCMT1 CANX CDC42SE1 METTL23 GIT2 CCDC59 CXCR6 PNPO NOL7 MT-ND3 MKRN1 XRN1 DNAJB2 UBE2F TRAPPC6A ANP32B CALM1 SLBP ELF1 KIF1B GPX1 ACAP1 C1orf35 CD247 SRSF2 NFU1 IL16 FTH1 PDIA6 RALBP1 MYL12B PAIP2 DEF6 SDHAF4 PHF5A MRPL42 CNBP SPCS1 GOLPH3 HSPE1 RSBN1 S100A6 TNRC6B UBE2E3 PSMC3 PGS1 PPIG PSMA6 PDK1 EMB ZNF207 DNAJC3 UBAC2 TSPO PICALM XRN2 MRPS33 ACTR10 ANKRD11 UBE2O ACTN1 CITED2 HNRNPD NT5C3A CDC123 NCBP2 ARF6 PSMC4 SLC25A39 NCOA4 LEPROTL1 NDUFA2 CLPTM1 HINT1 PDHB ERP29 EIF5B GART BSG SF3B3 PRKCB SUMO3 ANKRD12 WBP11 VBP1 NDUFA5 SNX15 IFNGR1 TIPE2 RPL21 PKM NDUFV1 NDUFB10 PLP2 PCIF1 NDUFAF3 TXNRD2 TMEM50A UQCC2 FMC1 RTN3 NRGN MT-CO2 RABGAP1L DDX3X NOP58 DKC1 MAP2K3 RNPS1 YWHAQ MTA3 SNAP23 RBX1 SMAP1 PNRC1 EPB41 NOLC1 NXF1 RPS5 ACOT13 POLR2M CNP FMNL1 PBXIP1 DDX54 NAA38 CHTOP MRPS18A TEX261 HMGB2 PGP SRSF1 TMEM108 LCK PRDX1 AUP1 CLINT1 DAPL1 PPIL3 AK2 R3HDM1 FAM220A CTSS PGK1 NUBP2 ANAPC13 ARL6IP5 CCT7 MRPS14 STMP1 LGALS1 SRSF5 DPM3 OXA1L EIF1AX SH2D2A QDPR TMEM71 ALDH2 SSB DPYSL2 UBAC1 LMO2 RPL12 ZCCHC17 HNRNPU TBL1X SWI5 SELPLG PDAP1 SPG21 RAMP1 CHP1 AIP PECAM1 CTSC CNPY2 SRSF6 RTRAF EIF4G2 METAP2 UBA2 EMP3 LETM2 ACTR2 MRPS15 OST4 HCST TRIM26 RPL5 ARPC2 SPTBN1 CCT4 COPE TPR RNF166 CA2 PRPF38B SNF8 SOCS1 MAN2B1 ARPP19 TBCA ITPKB RPS15 PFDN5 GIMAP4 LSM1 LUC7L3 TRIM35 ST13 GLUL GUSB VDAC3 SPINT2 KNOP1 TPRG1L ZNRF2 USP15 MT-ND1 GSPT1 TMSB10 DIAPH1 RBM25 SSRP1 RALY ST3GAL5 LAMTOR2 ARID4A KLF13 C19orf38 CCT5 MBD2 COX20 AZIN1 ROMO1 CHRAC1 SEC61A1 TAF6L COPZ1 CDC37 RPL36 RILPL2 MRPL14 NOP56 NUDC SETX C21orf91 MYO1G KDM7A SOCS3 RPS15A TMEM9B THOC2 SCAF11 COMMD7 DDRGK1 UBE2I GNAS SMC3 OSTC NOP53 POMP LAMTOR5 GRAMD1A SEC61G SIPA1 MRPL51 DDX50 CAPZB ZNF706 LYPLA2 CHD1 SMCO4 ADSS2 ABLIM1 FZR1 BZW1 GNA13 SASH3 CHMP1A RAB5C PTPRCAP CDC50A UBE2B TMED9 TAF12 TOMM40 ANGEL2 GP9 SMARCA5 PRRC2B SF3B2 WDR43 TESPA1 NACA MCM6 TPT1 SLC25A3 PSMD8 SCAND1 TAPBPL ETNK1 RPL19 NRDC RPLP1 BTBD1 JOSD2 TTC33 ZNF622 RP9 ARAF DCTN2 UQCRFS1 RPL27 NDUFS6 ZNF292 TRAPPC6B HNRNPAB SRSF11 POLR2E RBBP7 PPBP EIF4E PTMA TRAPPC2L UBE2L6 GLRX5 DOHH CHD6 PKN2 SEMA4D CTSZ MDP1 STAP1 CD52 UBXN1 C2orf68 TCF25 SAMM50 HSD17B8 BCAS2 PIK3CD ARGLU1 ARLN RPS10 NGDN TAX1BP1 PHGDH MRPL35 RASSF5 ARFGAP2 TSPAN13 POLR2G TMEM208 YTHDF2 SOD2 DUT FAAP20 PPM1G DCAF12 GLIPR1 TPST2 BZW2 PSMD13 PTBP3 UBE2D3 SLC50A1 EIF4E2 PSMC6 BANF1 PLD3 UROD DAZAP2 SLC3A2 PNRC2 DNAJC15 SELENOH TIMM13 TRAPPC1 KPNA4 POLE4 MYL9 PSENEN UBE2E1 SF3A3 M6PR HNRNPA0 MCTS1 PSMA5 MT-ND5 CYTH4 NAA10 ARHGDIA NAP1L1 YEATS4 LIMD1 RBM42 ATP6V1F CEP192 DDX41 PEBP1 FLI1 TNFRSF18 ARF5 AHSA1 ETF1 ABRACL PDRG1 MRPL28 NGLY1 MRPL15 TMEM258 PPP1CB LCP1 CLNS1A PPIL2 BAX HDDC2 PPP2R2A FKBP1A RPS19 GGNBP2 NMI ATXN7L3B NDUFA8 RPS21 UBALD2 MRPS17 TSPAN33 RGS10 ARPC3 CD48 CTCF SDF2 TMOD3 CD5 YBX3 PRKACB SYNRG SUMO2 DOCK8 DAZAP1 SLAMF6 UQCRQ CRTC3 MAP2K2 GRK2 KDELR1 PIH1D1 COX7B CD84 UBXN4 GRINA MGST2 GHITM CCZ1 FAM174A TMEM126A PSMB5 APBB1IP SRP72 ADCY7 ELF2 DDX27 UQCRC2 CD6 OCIAD1 SON GM2A ANKRD44 BFAR CDC42EP3 RPL14 NUDT21 RAPGEF6 KLRK1 COX7A2 MED28 SCAMP3 GPSM3 PIGP NDUFS3 SPR NDUFC2 PSMA7 LY6E DNAJA1 ETS1 SERINC1 PRDX5 CCT3 MPLKIP U2AF1 BRD2 RPL22L1 NEK7 EMG1 SRSF10 ARL6IP1 NAB1 NISCH MRPS26 TUBA1B DDT RHOA COMMD1 ATP6AP1 RPL27A NRBP1 ING1 STAT1 LBR RCSD1 MFNG CYCS SNX4 SRSF3 CAPZA1 AHNAK PHF3 CDC25B IL2RG TALDO1 DYNLL1 TMEM234 SAT1 RPS12 ID2 DMAC1 LIMS1 HSD11B1 G3BP1 NDUFS4 SEM1 CHMP2A VPS28 TMA7 NFKBIA RBM5 ARF4 MRPL57 CLCN3 ID3 RACK1 MARK2 AKR1B1 UBE2K EPN1 PSAP TRAF3IP3 PSIP1 IKZF2 PDCD4 MRPS21 CD3D MYL12A PYM1 SERBP1 CABIN1 MYL6 G3BP2 CLK1 UBTF PPP1R15A GNL3 SF3B5 PSMB3 GIMAP7 SCML4 SBNO2 HPRT1 MKNK2 KMT2E PRDX2 RAD23B CALR AP3S1 DNAJC7 SYF2 BIRC6 UQCRC1 DDX24 ATF7IP ARID1A IL7R DPF2 RINL RPL9 NOL12 PPP1R14B NUMA1 NSA2 SLIRP TMEM192 NPTN RPL8 LSM2 RTF1 DNM2 GNG11 SMAD7 THAP7 MLF2 FAIM IGFBP4 PITPNA GATAD2B ZFP91 GPS2 PFDN6 OARD1 NDUFA11 SELENOW MBD3 ATP6V1G1 SELENOF ACADM ETFA CD81 CMC1 PPIA SRP14 SMIM14 ICAM2 DGUOK CDK11B LETM1 MRPS12 MT-CO1 PURA KIAA0040 GET4 FAM107B DGKZ NCOR1 MRPS9 NME1 TSFM UBN1 PPP4R3B MED30 TOMM7 MFF PDLIM1 B2M RAE1 SFR1 RPL23A IRF7 SDHA BCL2L1 AVL9 QRICH1 PBRM1 KIF21B RPL32 DNAJC19 BOD1L1 DHRS11 MRPL4 TFDP2 NUSAP1 XTBD1 RAB11A NPC2 RSBN1L REEP5 ZCRB1 BABAM2 LSM12 RNF10 SLC48A1 JPT1 C5orf24 HDGF CNOT6L MRPS16 GRK6 TBCEL NTAN1 COX5B BOLA3 USP25 RNH1 SLC25A37 KLF2 B4GALNT1 UBE2C SSR4 WDR46 PFDN1 CISD2 RPF1 UBE2H HEMK2 KRTCAP2 FIBP RAB1A FUBP1 CD24 RRAS2 IFRD1 CCR7 RPS6 CHD8 NDUFAB1 SF3B1 PDCD11 PIGY UCP2 COMMD8 ARHGAP15 AKIRIN2 ATAD2 MRPL36 HMG20B CMTM7 GRPEL1 TMEM147 DPCD CCS SAE1 RTP4 CETN2 FAM117A SSBP2 KHDRBS1 RPL17 MAZ STK10 EIF3H NUCLEOLIN ANXA6 PDCD10 EBNA1BP2 RPSA NEURL3 TRPC4AP CDK12 RAB14 SMCHD1 CHCHD10 ICOS TKT PA2G4 TRMT1 GUK1 SRM HDAC1 NDUFS2 ARPC4 ALAS2 NEDD8 ECM1 MIA3 XPO7 FBXW2 NPM1 SNRNP40 RETREG1 ILKAP CORO1A C9orf78 AMN1 COMMD4 TPI1 PSMD7 DDX6 CKLF CTSB EIF3F GDI2 TMED5 RSRP1 NDUFB2 ELAVL1 PUM3 ABHD8 SIKE1 GIMAP1 ACYP1 RB1CC1 CCNL1 NDUFB4 CWC15 ACTN4 KCNN4 TBC1D10C CREG1 CBX1 NSD3 NDUFA10 ARL4A MRPL27 RNF167 ADIPOR1 RPS18 PPP1R12A LDHA CAPRIN1 RSRC2 SUDS3 MRPL41 TGOLN2 CAMK4 HNRNPA2B1 CD3G RPL18A THOC7 S100A10 ZFAND6 ANAPC16 ILK CMPK1 MRPS18C DESI2 CCNDBP1 ETFB HNRNPC ATP11B POLR2C IFITM3 GLUD1 ITCH POP7 PPP1CC TNFSF8 SPOP LCP2 RBM22 PTPN7 POLR2F RPS17 PEX39 SNAPC5 CNOT4 RPL38 TSPYL1 NONO GLTP IKBKE TUBA4A DHX9 SARNP RPL10A DERL2 MPHOSPH10 RAP1A RCC2 EEF1G MKLN1 PSME3 VSIR SUPT5H STAT3 SSBP4 CHD3 ARFRP1 LAMTOR1 RASGRP1 MRPL40 THRAP3 MRPL18 ESD OGDH STAT4 EIF3G MDH2 ACP5 BIN1 SLC25A4 NDUFB11 CCDC88C PURB RBM3 EMC6 SDF4 BBIP1 GIMAP5 KLF6 ME2 CDC42SE2 TXN2 DBI NDUFA7 FUCA1 YPEL3 SMARCD2 BCL2 FKBP4 BIN2 SNRK IQGAP1 FYRD1 LLPH PPP3CC ATP5PD PPP3CA YWHAZ CAPZA2 RANBP1 LAMTOR4 PTPN18 RPL7 TPM4 SELENOP RAP1B VCF1 SDHB IRF3 CHD2 ZFP36L1 CGGBP1 ALYREF CHCHD2 HPCAL1 BCCIP EEF1D TZMP1 DEK BECN1 SP140 DHX30 NSD1 PRKCA NMT1 TSPO2 SLC25A5 ATP5PF SWT1 METTL1 TMEM128 TRA2B NDUFB5 RASA3 IL27RA FAM50A HNRNPL ARHGDIB UBE2A TIMM10B CENPX SNU13 GLYR1 HIGD2A PABPC4 TACC1 ZC3H15 GTF2H5 PSME2 ATP5F1E MATR3 RPS11 IDNK CHMP5 DOCK10 CAMK2D STOML2 ABCF1 HNRNPUL1 UTP14A AP2M1 MRPL43 POLR1D RAD23A ZDHHC20 CD69 SMG1 FIS1 MIEN1 CSTB BBLN MSL1 RASGRP2 S1PR4 SUPT20H COMMD2 PSTPIP1 PRKAG1 EIF5A SFPQ NDFIP2 DYNC1H1 MT-ATP6 VPS36 EML4 LSM8 GTPBP2 FERMT3 ATP6V1D EIF4A1 GATD1 RWDD1 SMC1A CLTA PTPRC HAX1 CNOT3 EMC9 GLO1 ACTL6A DAP CSDE1 BPGM MXD4 ADD3 RPA1 ITM2B YOD1 TIMP2 RNF114 GPI PRKAR1A PPP1R18 CYB5B MDH1 BNIP3L RPS23 BSDC1 GMFG DCTPP1 PUF60 SRPK2 ZNF672 YIPF4 PTPN6 SH2D1A PTTG1IP EMC7 PRKCH ATP6V0B GATA3 S100A1 LAPTM5 CETN3 AP1M1 MRI1 OSTF1 DDOST CYTH1 BST2 CCND2 NDUFC1 SSH2 MRPL54 PSMB2 GTF2I KLHDC2 ELMO1 PLAC8 TXNDC17 POLR1C HMGN2 TAGLN2 ERG28 CMAS REXO2 GNAI2 NDUFA6 TM6SF1 RPN2 BEX3 NDUFA12 EDF1 HNRNPUL2 GEMIN7 EPRS1 RNF5 EZR COX7A2L ATP1B3 RPL36A-HNRNPH2 CBX3 UBE2R2 FAM204A INPP4B HPF1 KXD1 PCMTD1 PRPSAP1 TGFB1 MAT2A MRPS24 FAM162A FKBP8 CLEC2D RAC2 SNX3 IER5 RPP21 STIM1 EIF4G3 LAT PLA2G12A GRAP GLRX3 TAGAP PPDPF POLR2K UPF3B GAPDH SUCLG1 SRA1 PRRC2C ASXL2 RASAL3 COX8A PSMD11 SRP19 RPL18 TPGS1 JAK1 APRT ACAA2 CXCR3 PNISR MGST3 EIF1B SERP1 VGLL4 RAN PTP4A2 SMC6 ITGAL MYCBP2 THAP3 CD2 TNFAIP8 OAZ1 PPP4C CDR2 MEMO1 RRP1 EMD KRAS ENY2 REX1BD RRP9 TMEM243 SELENOT EXOSC7 NAA50 REC114 DPH5 PIN1 IL10RB FCER1G EVL AIMP1 TMEM219 MRPS28 COX6B1 FYB1 GLIPR2 TOMM22 CDIPT CCNG2 CHIC2 JUNB NUP210 TEN1 CD8A CORO1B CFDP1 HMGB1 RABAC1 MOSPD3 FXN RPS27L NDUFA13 PSMA2 EWSR1 SSU72 RAC1 CYTIP ATP6V0E1 E2F4 SSBP1 PSMC5 SLPI CLPP ARPC5 AURKAIP1 NUP50 SEC11A RPL3 KRCC1 ELOB TARDBP DDX39B CHMP4B MPND FAM32A DDX5 NDUFS7 FAAH ARPC5L NDFIP1 CNPPD1 TXNIP
Column: CTM2-12-e689-s016.xlsx-7g_Mouse-Unnamed_1
Caption: Supporting Information  Click here for additional data file

Genes (240): NFE2L1 ZBTB2 PAXBP1 NFKB2 NCOR2 TSC22D3 MEF2C RREB1 MBD2 KLF2 ZGPAT ZNF276 ZNF711 ETV6 GATA3 DNAJC1 ZNF407 CREBRF TCF4 GPBP1L1 TOX RUNX3 PBRM1 PKNOX1 TAX1BP1 THYN1 SUB1 RLF ZBED4 ZNF292 RERE CREB1 ZFX MXD4 YBX1 CCDC88A ZBTB41 SON NCOR1 YY1 TEF NFIL3 HBP1 ARID4A SP3 SATB1 TOX2 HIF1A ARNT XBP1 ARID1A PLAG1 GABPB1 ZBTB18 AFF2 NR4A2 CREB3 NFE2L2 PBX1 NFATC2 ZBTB21 SFPQ THAP5 GZF1 FOXK2 EGR1 SPI1 KLF3 NFKB1 LRRFIP2 BCL11B HMG20B TCF7 MAFK ARID1B ADNP TAL1 HMGXB4 ZBTB38 MLLT10 TCF3 ZBTB48 AEBP2 ZHX1 RBPJ ARID5B CASZ1 MBD3 TET2 LEF1 ZNF512 VEZF1 LYAR FOXO4 DNAJC2 CTCF BBX RUNX1 CARHSP1 CSDE1 ZEB2 PLEK BACH1 ZEB1 KLF13 L3MBTL3 MGA LRRFIP1 PHB1 NFXL1 UBP1 LCOR FOXN3 ZBTB33 BMAL2 NFYC ZNF652 HMGB3 STAT1 ZFPM1 IRF1 ZNF148 SMAD1 SREBF1 ZFP36L1 CBFB TCF12 TFB1M BCLAF1 YEATS4 ATF2 SMARCAL1 IKZF1 ZNF236 GLMP MYC LCORL NFRKB PRDM2 ETS1 NR2C2 CUX1 MAFF KMT2C AKNA HSF2 ZNF280D CNBP MIER1 TMF1 SMAD4 ZNF644 NFATC3 GPBP1 ELF2 SP4 PLSCR1 XPA ARID2 ZNF335 TTF1 ELF1 IRF2 ZBTB46 ZBTB11 JARID2 ZNF76 ZNF318 RCOR3 IRF7 NFATC1 ZNF706 YBX3 ZNFX1 HIVEP2 TRPS1 RUNX2 ATF4 ARID4B RFXANK NKRF TRERF1 CEBPZ MEF2A NFX1 NR1D2 SMARCE1 NR1H3 IKZF3 GABPA FOXK1 CENPT SMARCC1 PRDM15 ZFHX3 KLF7 KLF10 ZBTB1 ADNP2 SMAD2 CLOCK NFAT5 JUN FLI1 ZNF654 PIAS2 HMGB1 FOXO1 ZNF831 FOS CREM RCOR1 STAT4 REST AFF4 E2F6 SSRP1 DMTF1 ZNF622 ZNF217 TFDP2 PMS1 KLF6 GATA2 ZNF512B NSD2 ZNF639 MLXIP TSC22D1 SREBF2 GCFC2 ETV7 CAMTA1 PIAS1 MYEF2 MYSM1 CDC5L ZNF326 AFF1 ZNF207
Column: CTM2-12-e689-s016.xlsx-7h_Pigeon-Pigeon_T_cells_linkList_0_01
Caption: Supporting Information  Click here for additional data file

Genes (339): SMAD4 NFE2L1 ZMIZ2 THAP1 GABPB1 NFXL1 PLEK ZNF567 ZBTB11 TCF4 RERE NFRKB AFF3 ZBED1 AFF4 ARNT JARID2 ZNF704 IRF7 MYEF2 NCOA1 KLF7 ZNF326 TGIF1 ZNF266 ZNF740 ZNF831 TAX1BP1 LCOR SUB1 PBRM1 TOX4 TCF7 CREB3L2 AEBP2 ELK4 ZNF32 ZNF518A IKZF3 MEIS2 HMBOX1 TFB1M CREB1 ADNP SSRP1 KLF12 ZNF512 ARID4A FOXO3 MYBL2 TCF25 KMT2C ZNF410 NCOR1 NR1D2 CSRNP1 SMAD7 ZNF507 SETDB1 ZNF609 PARP12 ZNF689 ZNF540 ZNF654 SP4 MXI1 PHTF1 JUN ZNF263 ZNF800 ZNF592 L3MBTL3 STAT6 ZNF777 ETV6 ZNF296 NR2C1 ZBTB37 CAMTA1 ZBTB26 GABPA ZBTB32 PMS1 GMEB1 ZNF232 CTCF HMG20A TOX POU2F1 TERF2 ZFP36L2 ZBTB38 CARF NFAT5 ZNF711 ZNF461 TSC22D2 ZBTB24 GTF2I ARID2 ZNF664 TMF1 ELF4 SMAD5 E2F3 PRDM10 HIVEP2 MIDEAS TFDP2 FOXN3 MTF1 NFATC3 CLOCK BACH1 ATMIN ARID1A PIAS1 ARID1B HMGB1 GATAD1 ZNF148 RREB1 ELK3 UBTF ATF6 IKZF2 ZBTB14 XPA ZNF706 AR ZBTB16 IRF2 MBD1 CDC5L ZNFX1 NFE2L2 BLZF1 LRRFIP2 STAT3 ZNF394 BCL6 ZBTB48 HIF1A ZNF217 GATAD2A ZNF292 KLF6 SP1 ZMIZ1 SREBF2 ZNF236 ZSCAN25 ZNF318 ZNF395 ZFAT NFYB MTA3 DNAJC2 TSC22D3 ZNF518B ZNF692 KLF3 BAZ2B MGA ZBTB35 ZNF362 ZNF84 YBX1 MLXIP FOXN2 CREBRF THYN1 SMARCC1 ZHX3 SRF BAZ2A DACH2 THAP5 ZNF34 POU2F2 SOX5 NFX1 ZNF143 ZNF48 RUNX1 MBD2 ZBTB17 KLF8 HMGXB4 DNAJC1 IKZF1 HLF ZNF746 PPARA ZNF24 SP3 MYSM1 RFX7 MBD4 GLIS3 TFAM TRERF1 PRDM4 ZBTB25 PURA TFCP2 MYNN ZNF277 TRPS1 ZBTB44 SETDB2 NFATC2 RBCK1 STAT4 NME2 SMAD2 FLI1 TCF12 ZNF335 ZNF146 ZNF652 ZEB1 ZNF827 GATA3 ZBTB2 FOXK1 THRB BCLAF1 CUX1 ATF2 ZNF212 ZNF484 MAX REST UBP1 BBX REL VEZF1 NR2C2 ZNF398 TBX21 ZNF18 SFPQ CSDE1 NFIA ZNF384 HMGXB3 STAT5A TULP4 ZNF407 NFYC FOXK2 HINFP ZNF606 MLLT10 SMARCE1 RUNX2 ARID4B ZEB2 SETBP1 ZFP1 RBPJ PRDM1 ARID5B ZBTB40 CEBPZ GPBP1 PIAS2 SP2 NR6A1 WDHD1 CNBP NPAS2 NR3C2 ZNF184 ZNF677 GPBP1L1 NFYA ZNF12 NR3C1 CEBPB GABPB2 DMTF1 MIS18BP1 RCOR3 ZNF276 DDIT3 TET2 SMARCC2 MXD1 PPARD PRDM2 LEF1 ZNF582 ZNF782 HSF2 RORA CIC FOXJ3 TADA2A ZNF26 STAT1 ZNF207 RFX3 MIER1 CEBPG ELF2 RXRB LYAR AFF2 MXD4 PBX2 EBF1 PAX5 AHCTF1 ERF GTF3A MECP2 GATAD2B E2F2 RLF MEF2A CREBZF HIVEP1 AFF1 HBP1 MEF2C BMAL1 SATB1 JAZF1 SON PBX3 NFKB1 ATF1 ZFP62 STAT5B FOXJ2 ELF1 NRF1
Column: CTM2-12-e689-s016.xlsx-7i_Rabbit-Rabbit_T_cells_linkList_0_01
Caption: Supporting Information  Click here for additional data file

Genes (183): TMF1 E4F1 UBTF BHLHE40 ZNF281 NFKB2 DNAJC1 KLF6 BLZF1 ETS2 TSC22D3 MBD1 SMAD7 PLEK MAFG SREBF2 ZNF250 IRF2 BBX SMARCC2 HBP1 ZFP91 MAF1 ZBTB1 ZKSCAN1 ZFX ARID5B RBPJ XBP1 KMT2C ZBTB10 ZMIZ2 NME2 ZNFX1 MIER1 ZEB1 NFE2L1 CSRNP1 NR4A1 ZNF644 NR4A3 ID2 ZNF217 CEBPG ZHX1 ADNP SFPQ TAX1BP1 BACH2 FOXN3 GPBP1L1 IRF1 DDIT3 ARID1A ZNF831 ZNF207 SSRP1 USF1 NCOR1 SP3 TOX RCOR1 ZNF706 PBRM1 FOSL2 ELF1 FOXO1 IKZF3 UBP1 ZNF326 SMARCC1 CUX1 HES1 JARID2 FOXN2 IRF3 RLF ZNF148 NR3C1 ZNF609 GATAD2A NR4A2 MLXIP LITAF ZFP36L1 STAT3 RARA TSC22D2 PRDM2 MAX ARID1B SETDB1 NCOA1 STAT6 ARID4A ARID5A SMAD4 CDC5L VEZF1 BAZ2A LEF1 GPBP1 GATA3 PIAS4 RELA BAZ2B ATF1 PAXBP1 ZNF24 YBX1 KLF10 HMGXB4 MGA KLF3 TCF25 ZBTB21 CREBZF MLLT10 SMARCE1 TSHZ1 STAT1 CREBRF MNT MYC STAT4 TCF7 SUB1 CNBP ELF2 ZNF354A ZBED6 ZNF292 ELF4 PIAS2 CREM ZNF800 MBD2 DNAJC2 YY1 ATF6 SP100 ZNF664 ARID4B FOXP1 CSDE1 RELB ATF3 HMGB1 REL NR1D2 FOS ETS1 PIAS1 AHCTF1 GMEB1 RERE GTF2I NFX1 IKZF5 JUN SON ZBTB11 GTF3A LRRFIP1 RORA CTCF AFF4 HIVEP2 ZNF608 NFE2L2 ZNF622 CEBPZ BCLAF1 ZGPAT ZBTB4 LYAR TTF1 ATF4 NR1H2 SATB1 HMGB2 EGR1 TET2
Column: CTM2-12-e689-s016.xlsx-7j_Tiger-Tiger_T_cells_linkList_0_01
Caption: Supporting Information  Click here for additional data file

Paper: PMC8800483 (part 11 of 12)
